Paper: PMC7071875
Gene lists read by software from the paper's tables and supplementary files (Rummagene). Names were converted to human gene symbols, whatever the organism studied; row order is not kept.

Column: pnas.1907297117.sd01.xlsx-E_TPM_in_different_cells-average_TPM_transcript_number_million_total_transcripts_for_each_condition
Genes (7): CELF1 DMPK ELAVL1 HNRNPA1 HNRNPA2B1 HNRNPH1 MBNL1
